Paper: PMC11827866
Source: Rummagene, which extracts columns of genes from supplementary tables. Genes are given as human symbols even where the study used another organism, and not in the table's order.

Column: sciadv.adq8545_sm.pdf-1-Gene_name
Genes (5): COL2A1, COL1A1, ACAN, SOX9, GAPDH
